Paper: PMC5002119
Source: Rummagene, which extracts columns of genes from supplementary tables. Genes are given as human symbols even where the study used another organism, and not in the table's order.

Column: 12864_2016_2972_MOESM7_ESM.xlsx-out_name_file_raw_dataRF_assoc-gene
Genes (17): GPR179, IL2RA, TPH2, TAS2R39, GRIK4, HTR3A, ALDH7A1, TAS2R41, GPR156, TAS2R1, GABRA4, AVPR2, ADRB1, NOTCH4, KCNN3, TAS2R9, TAS2R60

Column: 12864_2016_2972_MOESM4_ESM.xlsx-Sheet1-gene
Genes (27): ALDH6A1, TAS2R60, GABRA3, TAS2R39, DISC1, GRM8, CD36, MTNR1B, GPRC5B, SIM1, TAS2R41, FOS, HTR1B, GPRC5C, HTR3C, P2RX2, MCHR2, GRM1, ALDH3B2, ADRB1, GABRA6, ALDH2, GPR179, ALDH1B1, LEPR, TAS2R4, P2RX7

Column: 12864_2016_Article_2972.nxml--Gene
Caption: F2 resource, and within these, eight displayed significantly different pAAFs in five TASRs (Table **5**)  Genes with variants showing significantly different pAAF between F2_F and F2_LADRB1ALDH1B1ALDH2ALDH3B2ALDH6A1CD36DISC1TVPR1 human ortholog (ENSSSCG00000017863)ALDH8A1 ortholog (ENSSSCG00000023457)FOSGABRA3GABRA6GPR179GPRC5BGPRC5CGRM1GRM8HTR1BHTR3CLEPRMCHR2MTNR1BP2RX2P2X7SIM1TAS2R16 ortholog (ENSSSCG00000016433)TAS2R39TAS2R4TAS2R41TAS2R60Total
Genes (19): SLC6A3, SCNN1G, GRM4, GRIK2, TAS1R3, OPRM1, GRIN2D, NPAS2, GPR179, GRIK1, ALDH3A2, GABRR1, TAS1R1, ACE, ALDH6A1, GRM2, CD36, GABRG2, NOTCH4

Column: 12864_2016_2972_MOESM3_ESM.xlsx-Sheet1-gene
Genes (105): NPAS2, SLC6A4, PNMT, CRHR2, ALDH3A1, MTHFR, HRH1, OPRM1, GRIA4, POMC, GPRC5A, CNR1, SLC6A3, ALDH18A1, ALDH1L2, ALDH7A1, GABRB2, OPRD1, AVPR2, ADRA1D, GRIN2C, GABBR1, SCNN1A, DISC1, GRIK4, GPR156, ALDH6A1, FFAR1, MAOB, MAOA, GRIK1, TPH2, ALDH1L1, HTR2B, GRIN3B, GABRB1, DRD2, FFAR4, GABRP, GRM4, TAS2R4, MCHR2, TAS2R9, ADRB3, ADRB1, HTR2C, GABRG2, MC4R, GPRC5B, TAS2R1, DBH, IL2RA, ALDH3A2, GABRR2, ALDH4A1, GPR179, P2RX7, SLC18A1, PMCH, KCNN3, TAS2R40, SCNN1G, NOTCH4, GRM7, BDNF, TAS1R3, MTNR1B, ADRA1B, GRM1, OPRK1, APOE, HCRTR1, POLR2M, GABRG1, TAS2R39, DDC, TAS1R1, HTR3A, HTR1B, GHRL, GRIK3, NR3C1, GABRA3, NTRK3, GRIN2D, SLC6A2, CYP2A6, HTR6, LTA, VEGFD, TAS2R60, CASR, OXTR, ARRB1, HTR1A, HTR3B, GABRA2, GRM6, HTR3C, ACE, ALDH1A1, ARRB2, GRIN2B, ALDH1A2, OXT

Column: 12864_2016_2972_MOESM1_ESM.xlsx-Sheet1-gene_symbol
Genes (159): MAOA, GABRB2, ALDH18A1, ALDH1A2, GABRR1, FFAR4, GRM2, GRM7, ACE, PDYN, GPRC5D, ALDH1B1, TAS2R60, ALDH6A1, COMT, HRH4, GABRG1, GABRA3, NLGN1, GPR156, CRHR2, CYP2A6, SLC6A2, FOS, ALDH3A1, AVPR2, ALDH7A1, HTR4, GABRA5, GHRL, SCNN1G, HTR6, CREB1, GPRC5C, ALDH9A1, ALDH1A3, CRHR1, ALDH1L2, CCK, GABRQ, TPH2, ADRA1D, CD36, DISC1, OXT, GCG, MC4R, TAS2R4, GABRA6, CNR1, MAOB, TAS2R9, GRIN2C, GABBR2, ALDH1L1, PMCH, GPRC5A, HCRTR2, ADRB1, GABRA2, MCHR2, DRD5, POLR2M, KCNN3, ALDH4A1, GRIK3, NTRK3, MTNR1B, GRIA2, ADRB3, NPAS2, GRM8, NR3C1, GABBR1, ADRA2A, TAS1R1, GRM6, NPY, GRM4, AGRP, HTR3C, GRIN2D, LEPR, SLC6A4, TPH1, IL2RA, GPR179, ALDH1A1, ARRB1, ALDH2, GRM1, HTR1F, HTR1B, BDNF, MTHFR, ALDH5A1, GRIA3, GABRG2, CLOCK, HTR7, GABRR2, ALDH3A2, GPRC5B, GRIN3B, CASR, VEGFD, HTR3A, NOTCH4, GABRE, ADRA1B, POMC, TAS1R3, DBH, HTR1A, LTA, HRH1, PNMT, GRIN2B, SIM1, HRH2, HTR2B, ALDH16A1, ACE2, DRD2, ESR1, MCHR1, GRIN3A, HTR3B, GRIK4, AANAT, TAS2R1, GRIA4, TAS2R41, MC1R, OXTR, HTR2C, GABRB1, SLC18A1, TRPV1, GABRA4, P2RX2, DRD1, DRD4, GRIK2, SLC6A3, TAS2R39, ARRB2, GRIK1, ADRB2, TAS2R40, OPRD1, CRH, HCRTR1, PENK, GABRP, GRID1, SLC25A1, APOE, SCNN1A

Column: 12864_2016_2972_MOESM6_ESM.xlsx-Sheet1-gene
Genes (24): ADRB1, TAS2R9, HTR1A, TAS2R40, TPH2, GABRA4, GPR156, ALDH6A1, TAS2R41, KCNN3, TAS2R60, GABRG1, GPR179, ALDH3A2, TAS2R39, TAS2R1, ALDH7A1, HTR3A, NOTCH4, AVPR2, IL2RA, HTR6, TAS1R1, GRIK4

Column: 12864_2016_2972_MOESM2_ESM.xlsx-Sheet1-gene_symbol
Genes (155): GRID1, ADRB1, CRH, GRIN2D, ADRA2A, GABRA2, GPRC5B, HTR3A, MAOA, GCG, GRIA4, ALDH9A1, MC1R, NPAS2, HTR2C, IL2RA, CRHR1, SLC6A3, MTHFR, TPH1, GPRC5C, MCHR2, GRIK3, DRD4, CYP2A6, HTR3C, GRIA2, GABRA5, PMCH, ALDH5A1, HTR7, SCNN1A, TAS2R41, GABRG1, DRD5, GABRA3, CNR1, GABRB2, GRIN3A, ACE, GABRE, AGRP, GPRC5A, GRM6, GABRP, ARRB1, HCRTR1, ADRB2, FOS, ADRA1D, HCRTR2, GRIA3, GPRC5D, LEPR, ALDH16A1, TAS2R9, ALDH6A1, ESR1, ALDH18A1, AVPR2, HTR2B, AANAT, NPY, GRIN2C, GABRA4, ALDH1L2, PNMT, GRM7, HRH4, MTNR1B, GRM4, SLC6A4, HTR1B, GABRB1, HTR1F, TAS2R39, HTR4, TAS2R60, ADRB3, VEGFD, TAS1R1, CRHR2, NOTCH4, KCNN3, CASR, SLC25A1, FFAR4, SCNN1G, NR3C1, POMC, ALDH3A2, ALDH1A3, HTR1A, GABBR2, ALDH2, GRM2, OPRD1, GRM1, GRM8, BDNF, OXT, GABRA6, TAS2R1, COMT, HTR3B, ALDH1A1, HRH1, ALDH1B1, SLC6A2, OXTR, POLR2M, PDYN, ALDH4A1, GABRR1, DRD2, TAS1R3, MAOB, TAS2R4, GABBR1, DBH, TAS2R40, GHRL, MCHR1, MC4R, ADRA1B, GABRQ, GRIN3B, ALDH1L1, SLC18A1, ARRB2, HTR6, NTRK3, APOE, DRD1, ALDH1A2, SIM1, P2RX2, GPR179, GABRR2, CCK, PENK, GABRG2, LTA, DISC1, TPH2, ALDH7A1, GRIK4, CD36, NLGN1, GPR156, GRIK2, GRIK1, GRIN2B, HRH2, ALDH3A1
